Paper: PMC11861273
Gene lists read by software from the paper's tables and supplementary files (Rummagene). Names were converted to human gene symbols, whatever the organism studied; row order is not kept.

Column: 41467_2025_57309_MOESM7_ESM.xlsx-panel-ABCB1
Genes (70): ABL2, ABRAXAS1, ADGRG4, ALOX12B, APOE, ASB18, ATP7A, AXL, BIRC3, CBR3, CD74, CDH12, CHD4, CNTNAP5, CUL4A, CYP2C8, DCAF12L2, DIS3, DROSHA, EIF1AX, ERF, FANCF, FBN2, FGF14, FLT4, FRYL, GAST, GID4, GPS2, GSTA1, H3-5, H3C1, H3C11, IKBKE, INPPL1, ITPA, KCNJ3, KIF2B, KMT2B, LEPR, LRIG3, LZTR1, MAP3K13, MCL1, MST1, NTM, PAK3, PARP2, PDCD1, PDZRN3, POLDIP2, PPP4R2, PRKCI, RAC2, RAD54L, RECQL, RHBDF2, RPS17, RRAGC, RXRA, SDHC, SLC22A2, SLIT3, STAT4, SUZ12, TCF3, TIPARP, WWTR1, YES1, ZNF217

Column: 41467_2025_57309_MOESM7_ESM.xlsx-panel-ABCC1
Genes (74): ACTB, ADH1C, ASTN1, BCL2L1, BLM, BRINP3, CCDC6, CD79A, CDH18, CHEK1, COL22A1, CSMD3, CUL4B, CYP2C9, DCAF4L2, DMD, EIF4A2, EPCAM, ERG, FANCG, FBXL7, FGF19, FOLR3, GLI1, GREM1, GSTM1, H3C12, HAPLN1, HOXB13, INSR, KCNT2, KIF5B, KMT2C, LIG3, MAD1L1, MAP3K14, MDC1, MGA, MRE11, MST1R, NCOA4, NFKBIA, NOTCH3, PAK6, PARP3, PER1, PIK3CD, PLK2, PPP6C, PRKD1, RAD21, RECQL4, RHEB, RP1L1, RPS19, RRAS, RYBP, SDHD, SH2B3, SLC22A4, SLITRK1, SOX17, SPRED1, STAT5A, TCF7L2, TENT5C, TET3, TLR4, TOPBP1, TRIM58, TYMP, XIAP, ZAN, ZNF423

Column: 41467_2025_57309_MOESM7_ESM.xlsx-panel-ABCC2
Genes (76): ACTG1, AGO2, AMOT, ASTN2, ATRIP, BABAM1, BMPR1A, BRIP1, CARM1, CCNQ, CD79B, CDH9, CRBN, CTCF, CXCR4, CYP2D6, DCK, DNAJB1, DUSP4, EIF4E, ERICH3, FANCI, FGF23, FOXA1, FYN, GRID1, GSTM3, H3C15, H3C3, HCN1, IFNGR1, IL10, INSRR, KDM5A, KMT2D, LIG4, LRRC4C, MAGI2, MAP4K3, MDH2, MITF, MS4A3, MTHFD1, NOTCH4, PAK5, PARP4, PIK3CG, PMAIP1, POLM, PRKDC, PTPRS, RAD50, RANBP2, REG3A, RHOA, RPA1, RPS24, RRAS2, RYR2, SESN1, SH2D1A, SLC34A2, SLITRK2, SMARCD1, SOX2, SPTA1, STAT5B, TAF1, TDG, TMEM127, TRPC5, TYMS, VTCN1, XIRP2, ZBTB2, ZNF521

Column: 41467_2025_57309_MOESM7_ESM.xlsx-panel-ABCC3
Genes (68): ACVR1, ANK2, ARFRP1, BACH1, BCL2L2, BORCS8, BTG1, CASP7, CDA, CHRM2, CTLA4, CYBA, CYP2E1, DCLRE1C, DNMT1, E2F3, ELF3, EPHA3, ERCC1, ERRFI1, EZH1, FANCL, FCGR3A, FH, G6PC3, GNA13, GRIK3, GSTP1, H3C14, H3C4, HDAC9, HSD3B1, IFNL3, IQCJ, KLC1, KMT5A, LRRIQ3, MALT1, MKRN3, MTHFR, MYOD1, NEGR1, NKX3-1, NSD2, PHOX2B, PML, POM121L12, PRDM14, PRSS1, PTPRT, REL, RPL11, RPS26, RRM1, SALL1, SESN2, SHMT1, SLC45A2, SLITRK3, SRC, TAP1, TEK, TG, TP53BP1, TRRAP, XPO1, ZFHX3, ZNF536

Column: 41467_2025_57309_MOESM7_ESM.xlsx-panel-ABCC6
Genes (74): ANKRD11, ARID1A, ASXL2, BCL6, CDC42, CHST3, CRKL, CTNNA1, CYP3A4, DCUN1D1, EED, EML4, EPHA5, ERCC2, FANCB, FANCM, FES, FGF4, FIP1L1, FOXO1, GABRA2, GATA4, GRIN2A, GSTT1, H3C13, H3C6, HFE, HSP90AA1, IGF1, INHA, IRF2, JUN, KNSTRN, LRRK2, MAPK3, MEF2B, MSH3, NAT2, NEIL1, NLRP3, NQO1, NSD3, NUF2, PALLD, PAX8, PDHA2, PIK3C2B, PMS1, PPARD, PREX2, PRSS8, PXDNL, RAD51B, RASA1, RINT1, RPL35A, RPS6KA4, RRM2, SDC4, SESN3, SHOC2, SLC8A1, SLX4, SMYD3, SPEN, TAP2, TGFB1, TP63, UGT1A1, WHR1, XRCC1, ZFHX4, ZNF703, ZRSR2

Column: 41467_2025_57309_MOESM7_ESM.xlsx-panel-ABCC9
Genes (70): ACVR2A, ASXL3, AURKB, BARD1, CBFB, CCN6, CENPA, CHUK, CTNNA2, CYP17A1, CYSLTR2, DDB1, DNMT3B, EGF, EMSY, EPHA7, ERCC3, ESR2, EZR, FAS, FGD1, FGF6, FLCN, FOXP1, GABRA6, GATA6, GRM3, H3-4, H3C7, HTR1A, INHBA, IRF4, KAT6A, KLHL1, LPL, LRRTM4, MAPKAP1, MLH3, MUTYH, NAV3, NEIL3, NLRP5, NUP93, PAPPA2, PDK1, PIK3C2G, PIK3R3, PPARG, PRIM2, QKI, RAD51C, REV1, RPL5, RPS6KB2, RTEL1, SDHA, SHQ1, SLCO1B1, SNCAIP, SPG7, ST6GAL2, STK40, TBP, TGFBR1, TNFRSF14, TPM3, UGT1A8, XRCC2, ZIC1, ZNF804A

Column: 41467_2025_57309_MOESM7_ESM.xlsx-panel-ABCG2
Genes (74): ADAMTS12, ALDOC, APCDD1, ATIC, BBC3, BCORL1, C6orf118, CDK8, CFTR, CSDE1, CYP2B6, DOT1L, EGFL7, ENG, EPHB1, F3, FANCD2, FAT1, FGF10, FGF7, GALNT12, GEN1, GOPC, GRM8, H1-2, H3C8, HLA-A, ICOSLG, INPP4A, IRS1, KCNA4, KEAP1, KLHL6, LATS1, LTK, MAX, MEF2B, MNAT1, MSI1, NBN, NOS3, NSD1, NUTM1, PCDH10, PDPK1, PIK3C3, PIM1, PLPPR4, PNRC1, PPM1D, PRKACA, PRKN, RAB35, RAD51D, RBBP8, REV3L, RPP30, RPS7, SDHAF2, SLC14A2, SLCO1B3, SMAD3, SPHKAP, STT3A, TBX3, TERT, TGFBR2, TNFRSF17, TPMT, UPF1, WRN, XRCC3, ZIC4, ZNF804B

Column: 41467_2025_57309_MOESM7_ESM.xlsx-panel-ABL1b
Genes (74): ADGRA2, APOB, ARID5B, AXIN2, BCL10, CA10, CBR1, CD276, CDH10, CHD2, CNTNAP2, COP1, CUL3, CYP2C19, DCAF12L1, DICER1, DPYD, ELOC, EPHX1, ERCC5, FAM135B, FANCE, FAT3, FGF12, FRS2, GAPDH, GGH, GPR158, GSK3B, H2BC5, H3-3B, H3C10, HLA-B, ID3, IGFL3, INPP4B, IRS2, KCND2, KEL, LATS2, LRFN5, LYN, MBD4, MOCS2, MSI2, NCAM1, NTHL1, PAK1, PCDH17, PDYN, PIP5K1A, PRKAR1A, PTP4A1, RAD52, RBM10, RPS10, RPTOR, RUNX1T1, SDHB, SETMAR, SLC19A1, SLIT2, SOS1, SPINK1, STAT3, SUFU, TET1, TGFBR3, TRAF2, TSHZ3, USP1, YAP1, ZIM2, ZNF831

Column: 41467_2025_57309_MOESM11_ESM.xlsx-Figure_1-Figure_1a
Genes (803): ABCB1, ABCC1, ABCC2, ABCC3, ABCC6, ABCC9, ABCG2, ABL1, ABL2, ABRAXAS1, ACTB, ACTG1, ACVR1, ACVR1B, ACVR2A, ADAMTS12, ADGRA2, ADGRG4, ADH1C, AGO2, AKT1, AKT2, AKT3, ALDOC, ALK, ALOX12B, AMER1, AMOT, ANK2, ANKRD11, APC, APCDD1, APOB, APOE, AR, ARAF, ARFRP1, ARID1A, ARID1B, ARID2, ARID5B, ASB18, ASTN1, ASTN2, ASXL1, ASXL2, ASXL3, ATIC, ATM, ATP7A, ATR, ATRIP, ATRX, AURKA, AURKB, AXIN1, AXIN2, AXL, B2M, BABAM1, BACH1, BAP1, BARD1, BBC3, BCL10, BCL2, BCL2L1, BCL2L11, BCL2L2, BCL6, BCOR, BCORL1, BCR, BIRC3, BLM, BMPR1A, BORCS8, BRAF, BRCA1, BRCA2, BRD4, BRINP3, BRIP1, BTG1, BTK, C6orf118, CA10, CALR, CARD11, CARM1, CASP7, CASP8, CBFB, CBL, CBR1, CBR3, CCDC6, CCN6, CCND1, CCND2, CCND3, CCNE1, CCNQ, CD274, CD276, CD74, CD79A, CD79B, CDA, CDC42, CDC73, CDH1, CDH10, CDH12, CDH18, CDH9, CDK12, CDK4, CDK6, CDK8, CDKN1A, CDKN1B, CDKN2A, CDKN2B, CDKN2C, CEBPA, CENPA, CFTR, CHD2, CHD4, CHEK1, CHEK2, CHRM2, CHST3, CHUK, CIC, CNTNAP2, CNTNAP5, COL22A1, COP1, CRBN, CREBBP, CRKL, CRLF2, CSDE1, CSF1R, CSF3R, CSMD3, CTCF, CTLA4, CTNNA1, CTNNA2, CTNNB1, CUL3, CUL4A, CUL4B, CXCR4, CYBA, CYLD, CYP17A1, CYP2B6, CYP2C19, CYP2C8, CYP2C9, CYP2D6, CYP2E1, CYP3A4, CYSLTR2, DAXX, DCAF12L1, DCAF12L2, DCAF4L2, DCK, DCLRE1C, DCUN1D1, DDB1, DDR2, DICER1, DIS3, DMD, DNAJB1, DNMT1, DNMT3A, DNMT3B, DOT1L, DPYD, DROSHA, DUSP4, E2F3, EED, EGF, EGFL7, EGFR, EIF1AX, EIF4A2, EIF4E, ELF3, ELOC, EML4, EMSY, ENG, EP300, EPAS1, EPCAM, EPHA2, EPHA3, EPHA5, EPHA7, EPHB1, EPHX1, ERBB2, ERBB3, ERBB4, ERCC1, ERCC2, ERCC3, ERCC4, ERCC5, ERF, ERG, ERICH3, ERRFI1, ESR1, ESR2, ETV1, ETV4, ETV5, ETV6, EWSR1, EZH1, EZH2, EZR, F3, FAM135B, FANCA, FANCB, FANCC, FANCD2, FANCE, FANCF, FANCG, FANCI, FANCL, FANCM, FAS, FAT1, FAT3, FBN2, FBXL7, FBXW7, FCGR3A, FES, FGD1, FGF10, FGF12, FGF14, FGF19, FGF23, FGF3, FGF4, FGF6, FGF7, FGFR1, FGFR2, FGFR3, FGFR4, FH, FIP1L1, FLCN, FLT1, FLT3, FLT4, FOLR3, FOXA1, FOXL2, FOXO1, FOXP1, FRK, FRS2, FRYL, FUBP1, FYN, G6PC3, GABRA2, GABRA6, GALNT12, GAPDH, GAST, GATA1, GATA2, GATA3, GATA4, GATA6, GEN1, GGH, GID4, GLI1, GNA11, GNA13, GNAQ, GNAS, GOPC, GPR158, GPS2, GREM1, GRID1, GRIK3, GRIN2A, GRM3, GRM8, GSK3B, GSTA1, GSTM1, GSTM3, GSTP1, GSTT1, H1-2, H2BC5, H3-3A, H3-3B, H3-4, H3-5, H3C1, H3C10, H3C11, H3C12, H3C13, H3C14, H3C15, H3C2, H3C3, H3C4, H3C6, H3C7, H3C8, HAPLN1, HCN1, HDAC9, HFE, HGF, HLA-A, HLA-B, HNF1A, HOXB13, HRAS, HSD3B1, HSP90AA1, HTR1A, ICOSLG, ID3, IDH1, IDH2, IFNGR1, IFNL3, IGF1, IGF1R, IGF2, IGFL3, IKBKE, IKZF1, IL10, IL7R, INHA, INHBA, INPP4A, INPP4B, INPPL1, INSR, INSRR, IQCJ, IRF2, IRF4, IRS1, IRS2, ITPA, JAK1, JAK2, JAK3, JUN, KAT6A, KCNA4, KCND2, KCNJ3, KCNT2, KDM5A, KDM5C, KDM6A, KDR, KEAP1, KEL, KIF2B, KIF5B, KIT, KLC1, KLF4, KLHL1, KLHL6, KMT2A, KMT2B, KMT2C, KMT2D, KMT5A, KNSTRN, KRAS, LATS1, LATS2, LEPR, LIG3, LIG4, LMO1, LPL, LRFN5, LRIG3, LRP1B, LRRC4C, LRRIQ3, LRRK2, LRRTM4, LTK, LYN, LZTR1, MAD1L1, MAGI2, MALT1, MAP2K1, MAP2K2, MAP2K4, MAP3K1, MAP3K13, MAP3K14, MAP4K3, MAPK1, MAPK3, MAPKAP1, MAX, MBD4, MCL1, MDC1, MDH2, MDM2, MDM4, MED12, MEF2B, MEN1, MET, MGA, MITF, MKRN3, MLH1, MLH3, MNAT1, MOCS2, MPL, MRE11, MS4A3, MSH2, MSH3, MSH6, MSI1, MSI2, MST1, MST1R, MTHFD1, MTHFR, MTOR, MUTYH, MYB, MYC, MYCL, MYCN, MYD88, MYOD1, NAT2, NAV3, NBN, NCAM1, NCOA3, NCOA4, NCOR1, NEGR1, NEIL1, NEIL3, NF1, NF2, NFE2L2, NFKBIA, NKX2-1, NKX3-1, NLRP3, NLRP5, NOS3, NOTCH1, NOTCH2, NOTCH3, NOTCH4, NPM1, NQO1, NRAS, NSD1, NSD2, NSD3, NTHL1, NTM, NTRK1, NTRK2, NTRK3, NUF2, NUP93, NUTM1, PAK1, PAK3, PAK5, PAK6, PALB2, PALLD, PAPPA2, PARP1, PARP2, PARP3, PARP4, PAX5, PAX8, PBRM1, PCDH10, PCDH17, PDCD1, PDCD1LG2, PDGFRA, PDGFRB, PDHA2, PDK1, PDPK1, PDYN, PDZRN3, PER1, PGR, PHOX2B, PIK3C2B, PIK3C2G, PIK3C3, PIK3CA, PIK3CB, PIK3CD, PIK3CG, PIK3R1, PIK3R2, PIK3R3, PIM1, PIP5K1A, PLCG2, PLK2, PLPPR4, PMAIP1, PML, PMS1, PMS2, PNRC1, POLD1, POLDIP2, POLE, POLM, POM121L12, PPARD, PPARG, PPM1D, PPP2R1A, PPP4R2, PPP6C, PRDM1, PRDM14, PREX2, PRIM2, PRKACA, PRKAR1A, PRKCI, PRKD1, PRKDC, PRKN, PRSS1, PRSS8, PTCH1, PTEN, PTP4A1, PTPN11, PTPRD, PTPRS, PTPRT, PXDNL, QKI, RAB35, RAC1, RAC2, RAD21, RAD50, RAD51, RAD51B, RAD51C, RAD51D, RAD52, RAD54L, RAF1, RANBP2, RARA, RASA1, RB1, RBBP8, RBM10, RECQL, RECQL4, REG3A, REL, RET, REV1, REV3L, RHBDF2, RHEB, RHOA, RICTOR, RINT1, RIT1, RNF43, ROCK1, ROS1, RP1L1, RPA1, RPL11, RPL35A, RPL5, RPP30, RPS10, RPS17, RPS19, RPS24, RPS26, RPS6KA4, RPS6KB2, RPS7, RPTOR, RRAGC, RRAS, RRAS2, RRM1, RRM2, RTEL1, RUNX1, RUNX1T1, RXRA, RYBP, RYR2, SALL1, SDC4, SDHA, SDHAF2, SDHB, SDHC, SDHD, SESN1, SESN2, SESN3, SETBP1, SETD2, SETMAR, SF3B1, SH2B3, SH2D1A, SHMT1, SHOC2, SHQ1, SLC14A2, SLC19A1, SLC22A2, SLC22A4, SLC34A2, SLC45A2, SLC8A1, SLCO1B1, SLCO1B3, SLIT2, SLIT3, SLITRK1, SLITRK2, SLITRK3, SLX4, SMAD2, SMAD3, SMAD4, SMARCA4, SMARCB1, SMARCD1, SMO, SMYD3, SNCAIP, SOCS1, SOS1, SOX10, SOX17, SOX2, SOX9, SPEN, SPG7, SPHKAP, SPINK1, SPOP, SPRED1, SPTA1, SRC, SRSF2, ST6GAL2, STAG2, STAT3, STAT4, STAT5A, STAT5B, STK11, STK40, STT3A, SUFU, SUZ12, SYK, TAF1, TAP1, TAP2, TBP, TBX3, TCF3, TCF7L2, TDG, TEK, TEKT4, TENT5C, TERT, TET1, TET2, TET3, TFEB, TG, TGFB1, TGFBR1, TGFBR2, TGFBR3, TIPARP, TLR4, TMEM127, TMPRSS2, TNFAIP3, TNFRSF14, TNFRSF17, TOP1, TOP2A, TOPBP1, TP53, TP53BP1, TP63, TPM3, TPMT, TRAF2, TRAF7, TRIM58, TRPC5, TRRAP, TSC1, TSC2, TSHR, TSHZ3, TYK2, TYMP, TYMS, U2AF1, UGT1A1, UGT1A8, UPF1, USP1, VEGFA, VHL, VTCN1, WHR1, WRN, WT1, WWTR1, XIAP, XIRP2, XPO1, XRCC1, XRCC2, XRCC3, YAP1, YES1, ZAN, ZBTB2, ZFHX3, ZFHX4, ZIC1, ZIC4, ZIM2, ZNF217, ZNF423, ZNF521, ZNF536, ZNF703, ZNF804A, ZNF804B, ZNF831, ZRSR2

Column: 41467_2025_57309_MOESM11_ESM.xlsx-Figure_2-Figure_2b
Genes (17): ALK, CSMD3, CTNNB1, EGFR, ERBB2, KRAS, LRP1B, MED12, MUC16, NTRK3, PIK3CA, RBM10, RYR2, SMAD4, STK11, TP53, TTN

Column: 41467_2025_57309_MOESM11_ESM.xlsx-Supplementary_Figure_2-Supplementary_Figure_2
Genes (11): ALK, BRAF, EGFR, ERBB2, KRAS, MET, NTRK1, NTRK2, NTRK3, RET, ROS1

Column: 41467_2025_57309_MOESM11_ESM.xlsx-Figure_4-Unnamed_4; 41467_2025_57309_MOESM11_ESM.xlsx-Figure_4-Unnamed_11
Genes (237): ABLIM3, ACP7, ADGRF4, AFAP1L1, AGMAT, AK1, AKNA, AKT3, ALOXE3, ALPK3, AMIGO2, ANGPTL4, ANKRD29, AREG, ARL14EPL, ATF5, ATP6V0D2, BCAN, BCAR3, BEX2, BRSK1, BTBD19, C19orf38, C1QL4, C2CD4A, C5AR1, C5AR2, CALB2, CAPN8, CASP14, CASP5, CATSPER1, CBS, CD22, CHST6, CLGN, CNTN4, COL13A1, CORO2B, COXFA4L2, CREB5, CRTAC1, CSF3R, CSRP1, CXCL8, DAB2, DGKE, DHRS2, DLC1, DLGAP1, DLX2, DUSP6, DYSF, ECM1, ELMOD1, EMP1, ERBB2, EREG, F12, F2RL2, FABP5, FBXL22, FGF21, FGFBP1, FHL1, FKBP1C, FLRT1, FOSL1, FOXP3, FUT6, FYN, FZD8, FZD9, GDF15, GGT5, GOLT1A, GPC2, GPRC5D, GRAMD1B, GREB1, GTPBP2, HAP1, HBEGF, HKDC1, HMOX1, HOXC10, HPCAL1, HSPA6, HTR7, IL1A, IL20RB, IL31RA, IL33R, IL7R, INHBE, ISG20, ISM1, ITGA10, ITGB3, ITPR1, JCAD, KCNF1, KCNG1, KCNJ12, KCNJ18, KCNK3, KCNN2, KIAA1755, KIF1A, KIF21B, KLHDC7B, KNDC1, KRT16, KRT81, KRT86, LAMA2, LAMP3, LAPTM5, LAT2, LCN2, LCP1, LGALS1, LMTK3, LRRC49, LRRC56, LVRN, LY96, LZTS3, MAFA, MAN1C1, MAP6, MATN4, MICAL2, MILR1, MMP1, MMP13, MMP25, MOB3A, MSC, MSX1, MYH16, NCF2, NDRG1, NES, NGF, NGFR, NLRP1, NOG, NOS3, NR0B1, NTNG1, NTSR1, NUDT18, NUPR1, OCIAD2, PADI3, PADI4, PCDH10, PDE2A, PDPK1, PECR, PGF, PITPNC1, PLAT, PLAUR, PLB1, PLD6, POU4F1, PRKCG, PROB1, PROM1, PTAFR, PTHLH, PTPDC1, PTPRB, PTPRR, PTRH1, PYGB, RAB39B, RAB3B, RAB3IL1, RBCK1, RIPOR3, RNF224, RNH1, ROBO3, RPP40, S100A2, SACK1A, SAXO5, SDCBP2, SDF2L1, SELPLG, SERPINB7, SERPINB8, SERPINE2, SH3RF3, SH3TC1, SH3TC2, SHOC1, SLC1A6, SLC20A1, SLC22A31, SLC34A3, SLC37A2, SLC39A4, SMOX, SORBS1, SPATA24, SPINK2, SPRY4, SPX, SRXN1, STAMBPL1, STYXL2, SUN3, TBC1D10C, TBC1D3L, TEKTIP1, TGM1, TH, TMC3, TMEM158, TMEM169, TMEM52, TNFRSF12A, TNFSF18, TOX2, TRIM54, TRNP1, TRPM8, UFSP1, UNC5B, UPP1, WDR4, WNT7A, XDH

Column: 41467_2025_57309_MOESM11_ESM.xlsx-Figure_4-Unnamed_6; 41467_2025_57309_MOESM11_ESM.xlsx-Figure_4-Unnamed_15
Genes (161): ABCA13, AGR3, AKAP9, APOL3, ASPM, ATP6V1B1, BARD1, BBOX1, BCAS1, BCL2L11, BMP3, C3, CAST, CCN2, CD24, CENPE, CENPF, CEP43, CHST9, CLUL1, CNKSR3, CNTF, CP, CRISP3, CRPPA, CTSS, CXCL17, CXXC4, CYP3A5, CYP4F12, DGKH, E2F8, EFR3B, EGR2, ELF5, EPB41L4A, ERAP2, ERVW-1, ESCO2, FAM111B, FAM185A, FRAS1, FRK, GABRP, GAS1, GBP1, GBP4, GCNT1, GGT6, GRHL3, GRIN1, H2BC17, HNF4G, IFIH1, IFITM1, IKZF2, ITGB8, IVD, KHDRBS2, KIAA0825, KIF11, KIF15, KITLG, KLHDC7A, KNL1, KRT4, LDLRAD1, LMO7, LMOD1, LRP1B, LRRCC1, LSM14A, MAML2, MAN1A1, MBNL3, MID1, MKI67, MSS51, MUC16, MYB, MYH3, MYORG, NAALAD2, NCALD, NDRG2, NEURL1B, NPIPB11, NPNT, NR4A1, NR4A2, NRG4, NRXN3, OAS1, PARP14, PCLO, PDGFD, PHACTR2, PIWIL4, PLAAT2, PLCE1, PLEKHF2, PLEKHS1, POF1B, POM121L2, PRLR, PRSS35, PTPRZ1, RAB27B, RASGEF1B, RASSF9, RBM43, RBM44, REEP1, RGPD4, RNF152, SAMD9, SAMD9L, SCARA3, SCUBE3, SELL, SEMA3C, SEMA3E, SESN3, SLC12A2, SLC39A2, SLF1, SPARCL1, SPRR3, SULT1E1, SYNE2, TAP2, TCAF2, TENT5C, TGFBR3, TLR3, TMEM130, TMT1A, TNFSF10, TNNC1, TRIM22, TRPM6, TSPAN12, TSSK3, TXNDC16, UBA7, UGT1A6, UNC5C, UPK3B, VGLL1, VWF, WNT7B, ZNF254, ZNF431, ZNF484, ZNF488, ZNF626, ZNF681, ZNF714, ZNF724, ZNF750, ZNF823
